Gene lists read by software from the paper's tables and supplementary files (Rummagene). Names were converted to human gene symbols, whatever the organism studied; row order is not kept.

Genes (7): DBP, FBXL3, PER1, PER2, CLOCK, BMAL2, PER3
Column: jsr0023-0595.nxml--Gene
Caption: There was a significant association between the PER**3**  Standardized regression coefficients β (SE) from linear regression analyses for main effects of genotype on all sleep measuresARNTL2RecessiveDominantCLOCKDBPFBXL3GNβ3PER1PER2PER3

Paper: PMC4320759
